Paper: PMC13805574
Source: Rummagene, which extracts columns of genes from supplementary tables. Genes are given as human symbols even where the study used another organism, and not in the table's order.

Column: v1.xml-Table_3-Gene
Genes (8): MET, ROS1, ALK, EGFR, ERBB2, KRAS, RET, BRAF

Column: v1.xml-Table_4-Gene
Genes (5): ROS1, ALK, BRAF, EGFR, KRAS
